Paper: PMC9391397 (part 8 of 10)
Gene lists read by software from the paper's tables and supplementary files (Rummagene). Names were converted to human gene symbols, whatever the organism studied; row order is not kept.

Column: 41536_2022_237_MOESM11_ESM.xlsx-Epithelioïd_cells-gene
Caption: For scRNAseq analysis, we performed enzymatic dissociation of 9**4**  Supplementary data 4
Genes (796): MACIR, MAP2, ARGLU1, NUCB2, LIMD1, CDC26, NDUFA6, ITGB5, KRR1, CCDC80, CLIC3, C3orf70, SCEL, IAH1, TM4SF4, ID4, RPS19, PATJ, SERP1, DEPTOR, ADAMTS15, RDH10, RPS10, DUSP14, CAVIN1, ARG2, CFAP20, EXOSC7, RPS2, COXFA4, DIPK2A, RCAN3, P4HA1, POLE3, TUBB2B, PDGFD, LRRN4, OST4, NAV2, FERMT1, FAU, CTSC, RBM3, RPS29, NKAIN2, HSDL2, EEF1A2, SBSPON, CCT5, TCEA2, MT-ND1, FAM89A, APLP2, RPS3A, ELAVL1, TXLNA, MACO1, TXN, RTKN, DDR1, AFAP1, LHX9, NIP7, HYOU1, TGFB3, UBE2V1, SNRPD3, GTF2E2, CLDN2, HSP90AB1, IGFBP4, RPL36AL, PPFIBP1, BICD2, EEF1A1, GM2A, ZNF207, CDCA4, ATG10, TMEM258, TOMM6, ADAM17, OSR1, MDK, TGM4, AXIN2, RPL6, TRIM2, MATN4, SLIRP, PFDN1, TUBB4B, VAV2, ABL1, RPL35A, DSP, DISP1, RPN2, RHOU, COL4A2, MCAM, MATR3, MATN2, FKBP4, UBB, TTF1, POLR1A, HNRNPA3, SSR2, SFPQ, COX6A1, MCFD2, PIGBOS1, CIDEC, TPD52, CTHRC1, RPL23, SRSF11, KCNJ2, TRAPPC2L, FN1, DCBLD2, BNC1, RPS13, COMMD1, PDGFA, MRPL21, RPL36, MT-CO2, PBRM1, PSMA4, YIPF5, FARP1, LAMA5, RBP5, EGFR, CACNA2D1, FRMD4B, SRRM1, DYNLT1, YWHAE, RPL14, EMP1, MYBBP1A, RPL5, NDP, SRSF6, PARD6B, NDUFB1, CDV3, MYL9, NFIA, SYT11, BRCA2, SNX32, SULT1B1, ANKRD39, IFT20, NAP1L1, AEBP2, STMN1, CADM1, FNBP1L, FKBP3, DAP, PTPN13, DGCR8, SRP72, PBX3, GSDME, PPIA, UQCC5, TSPAN3, SOX11, SURF4, RNF20, BZW2, F3, PSMD1, RASAL2, STMP1, SNRPF, TIMM13, JPT1, SMARCB1, TXNDC17, APP, RPS6KL1, FREM2, DCTN6, ID2, JAGN1, RPL11, CNPY3, PARP1, HACD2, PPL, SCD, FGF9, APOA1, SDF2, RND3, MICAL2, ILF2, BCLAF1, SUPT20H, ZDHHC3, RPL26L1, LY6E, DAG1, FEZ1, EEF1B2, VCP, RPL10A, PPP1CC, NEDD8, CIBAR1, FAT1, RPL29, GATA5, SFRP1, MCRS1, TRPC4, PFKP, EHD3, POLR2L, IGFBP2, NDUFB2, FGFR1, MMD, TENM2, PER3, NPM1, NIPSNAP2, ARPC4, CISD2, MEIS2, RBM14, ZNF593, MTAP, ATP1B3, BOC, HNRNPH3, HSBP1, NDUFAB1, ABHD14B, DPYSL2, CAB39L, RPS8, MAGOH, COX7B, NR2F2, NASP, PODXL, RPL27, SFXN3, NPNT, NHERF2, RPS26, SLC4A2, RPL34, CRMP1, JAM3, ELOVL7, PPP2R2A, RNPS1, MGST1, MT-CYB, ELN, METTL24, NMI, MT-ND4, VSTM4, RBBP4, VPS37D, TOMM7, NTMT1, FAM180B, SYNE2, HK1, PFN2, GCAT, MIF, C1QBP, FBLN1, MRPL33, RPL3, ATP5F1D, SRSF3, FZD4, TCP1, KTN1, SUB1, RRAS, KANK1, COX6C, RSPO1, LPAR2, ELOVL6, DYNLRB1, DAD1, PPIG, H2AZ1, NOP56, FBXO34, PKLR, GPM6B, FBN3, PIN4, SNRPN, RPL21, EFEMP1, SVBP, S100A10, GRIA3, HSD17B10, PFDN6, ERP29, SLC1A3, ATP6V1G1, FBLN7, PRKCI, PSMB4, KPNB1, SULF2, BNC2, TXNDC12, UCHL1, CHURC1, RAB39B, MTURN, THSD4, QPCTL, TUBA1A, ATP5MK, SLC39A10, CP, SDCBP, RALA, KRT14, PIEZO2, ITM2B, REEP5, GRN, ACADL, PALS1, DCTN3, PGAM1, ZFPM1, NPR3, DMD, UQCR11, TSN, TMSB15B, MAPKBP1, MST1, DARS1, MEX3A, GSTM3, EZR, TNC, ACKR3, HDGFL2, FAIM2, EIF4H, VPS16, RSL1D1, TMEM254, ADH4, RPL13, ADSL, ATP5MJ, EIF3M, TPM4, HSPA5, PSMD2, GNG5, YAF2, NDUFC2, LRPAP1, DLD, RPS21, DBNDD2, NDUFB3, ANGPTL2, ANXA2, DHX38, FABP7, HSPB1, LSM6, SCOC, LAMTOR2, GATA6, ROR1, PALM2AKAP2, LIFR, CLN6, AKR1B10, HMGB2, RBMXL1, RPL17, FUBP1, ITGA3, HTR1B, MYOZ2, CXXC5, GLO1, YWHAZ, ENO1, TOP2A, CACNA1D, WLS, PDIA5, CCZ1, HTD2, SCD5, PRDM11, CDON, IDH1, SF3B5, ALDH1A2, HSPE1, BCL11A, ARHGAP28, EIF3F, SIK1, RPS15, SPARC, SRSF1, MAFB, NLGN1, CSNK2A1, SPCS1, ANTKMT, SEMA3A, GTF2A2, MT-ND2, YWHAB, RPS24, EIF5B, CSDE1, CLBA1, XPO1, TMEM33, SINHCAF, GDI1, RPL35, WT1, IGFBP5, RPL32, CCND2, MEIS1, ARPC1A, POP5, PLOD1, RPL39L, WBP1, RPS23, ATP6AP1, ABCC1, NCKAP5, HYPK, NUCLEOLIN, EHMT1, LTBP1, ACTR10, NTPCR, CAND1, BCO1, TRANK1, PARP4, CSTB, RPL24, GNB1, PCNT, METTL9, MT-ATP6, SIPA1L2, PFDN5, PITX2, LMNA, EIF4A2, SS18, RPL37, HPGDS, COL4A1, ATP1A1, EMB, TPP1, MT-ND5, DKC1, PLAT, DNAJC8, SH3BGRL3, RPL22, MAML2, MTX2, PAIP1, CAPZA1, PRRC2C, MAP3K1, SLIT3, ISCU, COX7C, GLCCI1, NREP, RPL7, NPM3, TFAM, TPM3, RPSA2, STAU2, RTN4, RPRM, OXCT1, SNRNP25, LMCD1, DNMT3A, ITPA, MEA1, SETX, RBPMS, COX14, MICOS10, RPL9, NCOR2, C4A, SH3BP4, PTBP1, C1S, CD9, NOP58, ANP32B, NDUFA1, KIFAP3, PNISR, GXYLT2, MT-CO1, ANXA7, AIMP1, DAPL1, CCNB1, ACADSB, TIMM10, KRT24, EDARADD, S100A4, JMJD1C, RPL7A, FAM3C, AFDN, TIMM44, IFITM10, MRPS24, KRT13, SMOC2, SNRPC, UTP20, THOC7, NBL1, TGFB2, RPS28, AGRN, TLE4, EFNB1, SLC4A4, MAEA, MFGE8, SDHB, RPL38, CD2AP, VPS41, CCNG2, WAS, NAXE, LINGO1, CNN3, SMO, CCT7, RPL27A, P4HA2, RPL12, CDC42EP3, UBE2E3, PAFAH1B2, TLE5, CD164, CDH2, ITGA6, NDUFAF2, SEC11A, SNRPE, TMCO1, RPLP2, MT-CO3, YWHAQ, GJA1, TUBAL3, CCT2, WSB2, P4HB, ANKRD11, COX20, ATP2B4, TFDP2, ETFDH, RCOR3, ME3, C1QTNF4, HOXA7, OTUB1, SPON1, PHB1, SCCPDH, XPO7, NAA40, FXYD6, CTNNB1, MRPL35, NANOS1, EIF4G2, COG5, ANAPC13, IER3IP1, RPL31, POMP, ENAH, PPP2R5A, UBL5, QPRT, RPN1, SEC61G, RPL22L1, PDLIM1, PTPN21, MRPL27, ATP5ME, CPXM1, PARD3B, PEF1, CD24, MRPS33, PTPRF, CRIP1, SNX21, AP3S2, HINT2, LUC7L3, TNFSF10, CGNL1, EMP2, TFPI2, CPZ, PEBP1, ATRX, CAST, HNRNPA1, NEK6, BTF3L4, RPS7, PSMA5, VGLL4, NME2, KLHL14, LRBA, MITF, RUNX1T1, NFATC1, TMEM61, CUX1, MCRIP2, RPS17, CNP, GPC1, MGAT3, CCT6A, DDX52, CD151, KRT7, CLSTN1, SNTA1, JUP, TWF1, STAU1, NHSL3, PSMG4, MRPS21, ROMO1, MRPL43, SKA2, KIDINS220, CSRP2, MT-ND6, TAX1BP3, NPTN, LAPTM4A, KIF21A, EPHB2, STRA6, SSBP1, RPL37A, RPLP1, PRELID1, NDUFB4, PLPP3, SNRPD1, POLR2H, UTS2B, FMC1, S100A11, TMEM158, RPS14, ATP5PF, DCTN5, NDUFS5, ALCAM, DYNLL2, EIF2B2, SKAP2, RPS6, GCLM, TUT7, AMT, MT-ND4L, TMEM138, H2AZ2, RPS25, TJP2, TGFBI, SEMA3D, RAB34, MAPK12, TMX2, RPL30, ABHD17C, ARL4C, ELOF1, CLTC, RPS27, USP10, PGK2, PAWR, PARD6G, MTSS1, ID3, LMO4, TENM3, GSR, COL18A1, SNF8, PHLDB2, EI24, NOP14, CNOT9, TMEM141, NDUFB5, KRT18, PTS, AKR1D1, SH2D4A, UQCR10, DDX1, ARL5B, RPS12, UBA52, G3BP1, HOXB5, GDF6, EHD2, FLRT3, SERPINI1, WNT2B, LAMB1, TGM2, TMEM14A, EEF1D, TUBB6, FGFRL1, PTP4A2, S100A6, NR3C1, ENY2, PGR, NDFIP1, NUP88, ARHGAP42, NSA2, NDUFS7, WWC2, FGF12, EIF3B, TALDO1, ANXA5, MT-ND3, ALDOC, EBNA1BP2

Column: 41536_2022_237_MOESM11_ESM.xlsx-Hepatocytes-gene
Caption: For scRNAseq analysis, we performed enzymatic dissociation of 9**4**  Supplementary data 4
Genes (870): BBOX1, PRELID1, CCT8, DCXR, LGALS2, PGK2, MAK16, UPB1, SULT1C3, MAD2L1, HADHA, CFL2, NR2C2AP, ASMTL, TPX2, RSL1D1, NUDT1, TSPAN13, AGXT, IVD, FETUB, BIRC5, CRCP, IMMT, UQCC5, RPL35A, LIPC, AGPAT3, NUDT16L1, ELOF1, MGST3, MIX23, PTER, MRPL45, ECH1, MRPL22, GJB1, UCK1, ZDHHC6, ENO1, PARK7, ASAH1, CTH, PPY, XPR1, MRPS5, SREK1IP1, NT5C3B, TESC, TCEA3, TTC36, AMBP, MT4, GFRA2, RHOQ, TMEM141, SDHD, PSAT1, RPL36, AWAT1, HHEX, DHRS4, KCNN1, NDUFS5, RPL22L1, IDH2, PTGES2, SNRPE, MRPL38, MRPL40, NDUFB6, TRIM71, BYSL, SYNJ2BP, SPP2, F5, AK4, RPL6, CYB5R2, NEDD8, COX7C, MT-ND3, NUDT5, LRPAP1, SLC51A, C8G, MRPL33, EIF3J, MRPL35, PEX16, FAM20A, TXNDC17, MT-ND4L, ADK, SOD2, CXXC5, LLPH, SELENOT, MCFD2, PTGDS, MAPK4, PDHA2, OCIAD1, NUCLEOLIN, AURKAIP1, ESF1, PNPO, GPX4, POLR2L, ESRP2, FARSA, MAP1LC3B, OST4, TSPAN12, MRPL15, PPDPF, RPSA2, NDUFS4, GFM1, KRT18, SRP19, MRPL58, NDUFV1, CIDEA, RPLP2, CHCHD3, TARS1, P4HB, HYPK, NDUFB4, TNNC1, ABHD14B, COA6, FXYD2, SLC25A34, TUBA1B, NR5A2, FCF1, QPRT, TKFC, TIMM9, LEAP2, DCTD, GSTZ1, PLA2G12B, NDUFA2, MRPS22, HAL, MRPS12, MRPL44, ATP5MC1, SERPINA10, GATM, COX6C, NDUFB5, ADSL, SCP2, DENR, PRPS2, ATP5PD, KCNB2, ACP1, ENDOG, MT-CO3, RARS1, NDUFAF1, NAXD, MIF, ETFA, MRPL39, ACP2, RGN, PRXL2A, GCAT, MRPS23, HACD3, MT-ND4, CA9, COX7A2, TMEM123, CIDEC, USP14, ANPEP, TUBA3E, NIT1, CCNB1, NUP50, HSPD1, TMEM69, MTHFS, NDUFA1, TBCA, PMVK, GLRX5, PDIA4, FMC1, PTTG2, RPL38, SLC37A4, LPCAT3, RPLP1, MRPL46, ATIC, CHP1, RPL36AL, ACAD11, TOMM20, SLC39A14, HSD17B4, ANGPTL3, PGM1, AIMP1, PSMA3, MRPL14, STOML2, FOXA1, ABCF2, TXN2, FAHD1, TALDO1, ATP1B1, RRP12, RCHY1, MT-CO1, SPR, IFI27L2, PBK, DARS1, RPL27, MRPL10, NUCKS1, FGB, PLK1, PBLD, RARRES2, NUDC, MRPS35, NDUFS6, COX5A, NCBP2, NDUFS2, DBI, COQ7, MDH1, MT-ND2, PAICS, SOD1, ISCU, MTFP1, HAAO, TAT, DHFR, DDX24, RPL21, ATP5F1B, HSPA9, ATP5PB, TYMS, SCCPDH, NPM3, PRKAG2, ARID3A, GSTA2, TKT, AUP1, MT-CO2, PPA1, TIMM13, FAM162A, COMMD3, TIMM21, FABP7, ACSL1, TUBA1C, HINT2, CAT, NME2, CDK1, UTP18, PEBP1, HSD17B10, GSTK1, IGF2BP3, DAP3, CDCA7L, TNFSF10, RRS1, MRPL57, SURF1, GALM, LARP4, ITIH2, CCT2, SNAPIN, RANBP1, ACO1, MICOS13, AURKA, SNRPF, MRPS24, MAT1A, VCPKMT, EDF1, ORM1, CALML4, C3, COX15, BCKDHB, NIPSNAP1, ENOPH1, MRPL28, TIMM17B, LRPPRC, DECR2, CDH1, F7, MRPL48, PPID, AKR7L, SFXN2, HSCB, ECI2, HIBCH, ARHGAP11B, CPPED1, JAGN1, PROC, EIF3B, FGF19, CPN1, AHCY, CCNI, PHPT1, UGT1A1, LAMTOR2, MTTP, MICOS10, INSIG1, AIG1, LONP1, ZNF706, H2AZ1, MT3, TMEM254, PCBD1, DHRS7, FOXRED1, GSTM3, ATP5ME, ATP5MC3, MCOLN2, UQCR11, RPS21, BATF3, MRPS31, QDPR, CNBP, COPS3, SLC38A4, MANF, ETFRF1, HNRNPH3, GKAP1, TANGO2, CPB2, LDHB, SUCLG2, DNAJC19, PDHB, PIN4, GOT1, UQCRFS1, TIMM8A, RPA2, ADH6, CCT7, ALDOB, CTSA, ADH4, MT-ND5, BAMBI, SERPIND1, CHCHD10, ATP5MF, PPIF, ACAD9, NHERF1, STBD1, DAP, ACAA2, PANK1, MRPL41, ECI1, TMEM97, RRBP1, TPRKB, RPL34, ACO2, APOA4, ACAT1, WAS, MRPL27, NDUFA13, TMEM258, FUBP3, SNRPC, SDHB, NDUFA6, GAS2, CDKN3, LPAR6, UQCRC1, AGT, GSTT1, ECHDC2, RRP9, NQO1, KYNU, GCLM, LTO1, VDAC1, GORASP1, SPC25, AK3, GNL3, DERA, CHCHD4, SORD, THOP1, NDUFA5, NDUFV3, CYP4F11, ZPR1, RPL22, PFKL, DPYS, ACOT8, HSPE1, AMT, TIMM44, EIF4A3, F13B, SRP14, NDUFB9, CYP1A2, RPN1, LAMP1, MCTS1, SNRPN, PGAM1, ADH1C, SLC25A4, SLC25A5, LSM3, EIF2S2, FDPS, VCP, CLDN3, EI24, ZNHIT3, PFDN1, ANKH, PPAT, ATP5F1D, TPD52, AIFM2, TPI1, TMEM70, CDCA3, ALDH3A2, SAMM50, COASY, FAHD2A, FASTKD4, COMT, ALDH4A1, HADHB, DESI1, GSTA3, SERPINC1, PDZD11, LSM6, GRPEL1, FTCD, GART, SLC25A3, PI4K2B, RIDA, LRRC59, BCL2L15, XYLB, PSMB2, PALMD, RPS26, MBL2, MRPS6, MRPL43, RRP7A, TMA16, CYB5A, SSB, COQ9, MEA1, RPL29, CHURC1, TOMM7, C1QBP, PDAP1, TSLIG1, TXNRD3, TUBB4B, MDH2, PDCD5, SLC25A1, MMD, NIPSNAP2, UQCR10, NDUFA10, UQCRC2, TMCO1, KGD4, CDV3, SEC13, GCSH, CYCS, EXOSC3, EIF5A2, GC, RPS25, MRPL32, TST, GLOD4, FTSJ3, PSMA2, PSMB7, PYY, FMO3, GRAMD1C, MRPS9, SMS, SLIRP, POLR1C, GCDH, MRPS7, CCT5, IDH1, CTSZ, ETNPPL, MRPL21, HSD17B12, PPCS, NDRG1, NAE1, RAN, NDUFC2, CCT6A, VTN, ERGIC2, ATP5F1C, NDUFS8, GHITM, GPRC5C, PRDX6, MRPL51, PEMT, MRPL9, CNP, TIPRL, YARS2, RXRG, FGG, RBFA, SUCLG1, AIMP2, BPHL, BRIX1, MRPS27, SIGIRR, ATP5PF, UBE2C, EHHADH, SEC61G, FGFR4, CACYBP, MRPL53, SSBP1, STMP1, ERP29, COX5B, SSR1, TMEM35B, TRMT10C, FKBP11, U2AF1, GMPS, IMPDH2, EIF2S1, MCCC2, GTPBP4, XPA, COX14, SERP1, SMIM20, ACADL, RILPL2, TLE5, CYP2D6, MYG1, DKC1, DBT, HADH, PLPBP, MRPS21, GRSF1, PSPH, APOB, RCL1, BDH2, SLC25A6, PRDX3, FOXG1, SIKE1, ATPAF2, BTF3L4, RPS29, TIMM23, GNG4, HMGCS2, NOP58, LAP3, MPC1L, PHB1, PYGL, ECHDC3, ALDH9A1, MRPS26, TM4SF4, POP5, EBNA1BP2, MOGAT1, CRYZ, HMGN1, FDX1, MT-CYB, SLC5A6, NPM1, EPHX2, AMACR, NDUFA8, GLUL, SNRPD3, PDSS1, FAU, ASNS, PAH, ONECUT1, GATD3, HAO1, PSMB3, DNAJC22, GEMIN6, IL20RA, CCNG1, NDUFB7, ETFDH, PPARA, ANTKMT, TIMM10, NDUFS7, EIF6, AGL, SLC13A3, SAR1B, FGA, XPNPEP2, FH, APOC3, MT-ATP8, HPD, MRPL54, DLD, HGD, RAD23A, ATP5MK, SCO2, SEC61B, SPINK5, NDUFAB1, NDUFV2, TCP1, ESRRG, NDUFA9, NDUFS1, COX7B, TF, BZW1, CHCHD1, TDO2, PIGK, MTHFD1, PTGR1, SERPINF2, PREB, CENPX, AMDHD1, MOCS2, B3GAT2, RFC2, MTFR1, ATP5MJ, NDUFB1, SNU13, TRAP1, NDUFB10, HOGA1, EPCAM, CSAD, ACAA1, PLIN4, PTP4A2, SFXN1, GSTM2, CDC26, DNAJC11, FBP1, MT-ND6, RIOX2, MALSU1, FABP2, COMTD1, PGRMC1, LCAT, GM2A, PTS, NIP7, YRDC, FAH, MRPL23, HACD2, TOP1MT, PLA1A, EIF4G1, UQCRQ, NME4, IL6R, PYCR1, SRXN1, GPI, PLPP1, EEF1B2, MTCH2, NDUFS3, ALDH7A1, KNG1, RHOBTB1, MT-ND1, HEXIM1, NDUFA12, RPS27L, MT-ATP6, APOH, COX6A1, PEX5, VDAC2, C1orf115, MCRIP2, BCAS2, PUM3, ALDH5A1, NIT2, BPNT1, NUDT6, LYAR, OTUB1, DAZAP2, ACAT2, EIF4EBP1, FKBP3, CLTA, ACOT7, KLF15, CISD1, LMAN1L, SIGMAR1, F2, ECHS1, TSN, CPT2, SLC19A1, MRPS18C, ARPC5L, SNRPD1, MOSPD1, OLA1, TTR, UQCRB, NUS1, C5, GRHPR, AQP9, SEC61A1, EIF5, TMEM126A, DECR1, PSMC3IP, KPNA2, SLC25A20, UTP4, SURF4, LDHA, NDUFB2, PIGBOS1, MRPS25, A1CF, ID2, MGST1, ROMO1, HSDL2, ALDOC, AARS1, DDTL, PSMB4, EMG1, RPS28, RPL23, HPGDS, TOMM6, ACOT13, TFAM, LDAH, HIBADH, COXFA4, CDC20, NDUFB3, MPG, LYPLA1, BAAT, UQCRHL, C8A, HGFAC, PROX1, YWHAB, RMDN1, AIFM1, TOMM22, KHK, SLC31A1, NOP56, ALB, OAF, HYKK, HIPK2, OTUD6A, GAPDH, PFDN6, MTMR14, CALR, RPIA, NHP2, MRPL18, COX4I1, LONP2, CFI, MRPS33, PNO1, PFKFB4, MPC2, APOA1, MRPL12, CLDN1

Column: 41536_2022_237_MOESM11_ESM.xlsx-Leydig_cells-gene
Caption: For scRNAseq analysis, we performed enzymatic dissociation of 9**4**  Supplementary data 4
Genes (1295): CENPO, RAB14, ELMOD1, SPCS1, PDIA4, LEO1, SS18, NSF, GRIA2, PIGT, GATA6, PDLIM1, RAB5C, RNF38, BMP2, HYOU1, TMF1, PSTK, PUM1, MT-ND5, GRB2, MAPRE2, FERMT1, PTP4A1, SCPEP1, BBIP1, SPON1, CST3, KCTD2, SLC35B1, PEF1, CHMP2B, TCAIM, MT-CO1, HNRNPH3, NDRG4, SNRPA1, RBBP6, RPF2, MDM2, XBP1, NEBL, PSMB3, SEMA5B, MT-ND2, PARP12, CARMIL1, MRPL32, NUFIP1, PRKCI, PRKAR1A, PTGS2, GREB1, FST, RBM10, MRPL19, TXN2, RABEP1, HSD17B7, CTDSPL, TMEM18, LPAR4, ADGRG1, ATP1B1, SDF2, LNPK, AR, WNK1, PDSS2, ARGLU1, NIPA1, MME, RASSF8, TMEM185A, PIGS, RCC2, UNC13B, STOML2, PPM1G, NRTN, YWHAB, HOXA9, ACYP1, VTA1, AMH, SLC27A6, GSTM2, DBNDD2, ATP13A3, EMC6, ZFAND6, CTSV, CD9, COQ5, NOLC1, TM9SF3, CTSA, ATRX, SLC47A1, RAPGEF3, NPY, HSDL2, CXCL14, CCN1, NAA50, CBR3, G3BP1, TENT5A, OPTN, CAPN6, ESF1, SDHD, DBI, HSPA5, SUCLG1, IDH3A, CD82, RNF13, FGFRL1, SFRP5, AMY1A, WNT6, HSPA4, TMEM60, PPP3R1, SECISBP2L, SCEL, GADD45A, AKIRIN2, RBFA, FBXO25, TOMM70, MRPS33, ACO1, RSRC2, ATP5F1C, TMEM9B, NASP, FKBP5, SNX1, CDKAL1, SF3B5, SRSF4, ZFAND5, CDC42EP3, MTA1, CSNK1A1, NEK1, JAG2, CDC27, USP54, YPEL1, DNAJA4, COMMD5, RDX, NKAIN2, MT-ND1, OSR1, PRUNE1, PEBP1, PODXL, PRPF40A, SGTA, IFI35, ACP6, RAMP3, AGPAT5, TMED10, ABCF2, ZNF451, QPRT, PIN1, ADAM9, GSK3B, TIPE3, RGS3, TLNRD1, GTF3C1, SCCPDH, TAF3, NRIP1, G3BP2, CNDP2, CNIH1, CAND1, GNL3, SLC18A3, PDS5B, KHDRBS2, SNX27, CLIP1, NR2F2, LTBP1, CDPF1, PRDM2, COX4I1, UBE2I, EYA3, LRPAP1, CDH6, NR5A1, MVK, DERA, ANAPC2, PSEN1, WDR1, PIP5K1B, SERPINI1, SF3B3, LRATD1, GTPBP4, COPA, CTBP1, SCD, MATR3, RNASEH2A, TNFSF10, GATA4, WDR89, POLR2F, SPARC, MYLIP, ENOX1, PIGK, MYC, RAB24, TOR4A, RBM19, RBM3, CRIM1, RPN2, UBE2D2, SRA1, CLTC, SMYD4, RPA2, B4GALT6, MRPS28, APOA1, PAPSS1, VPS41, TPPP3, EXOSC1, FZD6, CHMP6, DENND5B, EZR, RPAP3, ANGPT2, FBXL3, POR, VLDLR, TP53BP2, EPRS1, PHIP, SALL1, TNFSF13B, KLHL7, PRADC1, PFN2, HIBCH, RYK, DDHD2, POLR2D, RASAL2, SYNGR2, CSNK1D, NUDCD2, ERP29, ENO1, CHMP1A, CADM1, AKR1A1, NUDT21, RCN2, GNS, PGM3, CHMP2A, LATS1, DCAF12L2, ARVCF, TXN, PSAP, PRLR, TGIF1, ZMAT2, DAD1, LAMC1, MTCH2, MAGOH, ARHGEF3, ABCB8, CCT8, LMAN2, WDR37, GRN, SBDS, URI1, DNAJA1, HSPA8, HPGDS, TOR1B, ABL1, DCTN1, SNRPD3, BLTP1, MFSD1, CTNNAL1, ERGIC3, MAPKBP1, TMOD2, UMOD, TLN2, ZNF706, SAR1A, ENSA, GLOD4, TMEM61, TMEM59, MET, MMGT1, CPSF2, ANO1, UQCRFS1, FH, NRP1, NPNT, CHRNA4, SIRT6, NHSL3, CDC5L, EIF4EBP2, RAB30, ATP2A2, SSB, DGAT2, FREM2, PSME3IP1, MTSS1, BASP1, MAST4, LPGAT1, SERINC3, GSTM3, CPNE1, EIF2AK1, CREB3L2, ZBTB38, GM2A, BNIP3, ATG5, FUNDC1, SCG3, TDRP, LDAH, GLIPR2, BARX2, ATP6V0C, POLR2E, RAB5A, SLN, RBPMS, SEMA7A, ELOVL1, DCLK1, ARL4C, ZDHHC13, PRDM11, CUEDC2, AGPAT3, WDFY1, NAPEPLD, RABGAP1, SNRPB2, GNPTAB, NTMT1, RPAIN, FCF1, SIL1, TUBB2B, HSPA13, ANKRD46, TICAM1, ARFRP1, COLEC12, CLNS1A, CCDC88C, MEA1, TMEM254, RNASEK, XRN1, VAMP3, MYH10, ATP5F1B, EDIL3, BCL11A, AKAP17A, PAFAH1B2, CARHSP1, FMR1, CCDC171, CD151, AKAP1, ARPC3, TEX10, HSPE1, PRKAB1, SOS2, FTL, USP10, HMGCR, SRRD, PBXIP1, CDK8, LHCGR, PLPP6, TMEM135, HMCES, SLIT3, PLAC8, DCBLD2, CDH2, XRCC5, LRRC73, MACO1, HMGCS1, SAP18, ARID4B, SPEN, APCDD1L, PSME3, MRPL34, CSDE1, MT-ND4, INSIG1, DDX49, DNAJC5, TAF15, LHFPL5, PROX1, SDF4, U2SURP, SMOC1, TOR1A, AVEN, SNRPN, EFR3A, ATP5PD, PRDX6, SRPK1, NAT10, MPP7, AGO3, RALA, FARS2, MED1, STRADA, YIPF3, DYNLRB1, RAD51D, TIMM23, TMEM41A, ATF7IP, RRAS, CDC26, SDK1, ARL1, PSIP1, STAR, HACD2, QKI, KTN1, INPP5F, ELOVL5, TRIM25, TCOF1, RERG, GRB14, CCT5, PKLR, RPA1, RSRP1, GRAMD4, YRDC, IL1RAPL2, PSMB6, SLC25A1, ERH, LARP4, FOXL2, CLDND1, SMPDL3A, MAN2A2, GLG1, VAPB, HDGFL2, CGRRF1, WDR3, ARFIP2, MDN1, RNF213, AIF1L, LSM1, MCAM, ACP2, GABPA, DHX36, UQCRC2, POLR1C, DUSP14, UNC5C, NFU1, ADK, PGD, DHCR7, SMNDC1, BLOC1S5, NKD1, BRDT, XPO1, PSMA4, CALR, PDGFA, STRN3, CIAO1, STUB1, TNFAIP8, MGST3, ADD3, CHMP5, JAM3, AGTRAP, BTG2, EMB, NPTN, RTN1, PTPN21, ITGA6, PCNT, CYP19A1, ECH1, HIKESHI, POLR3A, DPF3, CKB, MT-ND4L, HOXA7, ATP7A, DIPK2A, TOB2, ABITRAM, ITGA4, MAPK4, CALM1, NDUFB8, GTF2A2, SYNE1, NAA30, USP34, DPAGT1, DAAM1, UCHL1, SELENOI, GID8, MT-CO2, NR0B1, TMEM120A, CNBP, MTAP, B4GALT2, SREBF2, COMMD4, TMBIM1, HDDC2, PAIP1, EMC1, TCF12, HSPD1, DDR1, BBX, STON1, PRPSAP2, MYDGF, OXCT1, EGFR, FUBP3, ATP6V1G1, PPP1R2, UBR7, SMARCA2, SNX9, PNRC1, ELOVL7, RAB2A, RASSF3, GHITM, TTC39C, HMBS, BMPR2, GTF2E2, HAPLN3, KDELR3, HK1, SMARCA1, DNAJC10, LY6E, PRKAR2A, FILIP1, MGAT4A, MT-ND3, NR1H3, DLG5, SCAMP4, NECAB1, OLFM3, MPPED1, FDFT1, CCDC25, ARF1, VPS37D, GMNN, ZCCHC17, UTP25, IL20RA, WBP2, KIAA0319L, NDUFA12, TP53INP1, CD164L2, H3-5, PRR14L, GPR149, NOS2, TXNDC12, NUCB2, ABHD2, TERF2IP, ISLR, MAP7D3, MAPRE1, ZNF207, ZMYND8, DLGAP4, MRPL14, MT-ND6, IGSF21, ATP6V1A, REEP5, RPN1, EFHD1, NUP88, PSPC1, TRIAP1, GCDH, TMED2, TMED7, FARSB, ZFAND3, UBAP2, NCKAP5, MRPL13, CRIPT, GNAI3, LAMB2, EHD3, ALAS1, ADAM10, CTPS2, UBE2V1, CAVIN1, LONP1, NUCKS1, ARID5B, SIVA1, STK38L, TMEM41B, THOC2, WWC2, YPEL5, ZC3H8, BCLAF1, ALDH9A1, VPS26A, NDRG3, AGFG1, TPP1, ZFPM1, TLE4, RND3, B2M, TBC1D14, KDM2B, BLTP2, KIF1B, DSP, CYB5A, HSP90B1, WSB1, MRPL22, KAT6A, TEKT2, PSMA3, CHD7, TRIM35, WDR81, CAPZB, TCF7L2, COMMD2, CCND1, RNF130, PALS1, GNAI1, EFL1, KDM4C, AKAP9, ATP5F1D, HACL1, GPX3, UBL3, TUBAL3, PLBD2, CLN6, RHPN1, TOX3, TSPAN18, SERPINB6, PNN, DTYMK, SCAF11, TMEM14A, NCBP2, SCP2, ROCK2, GCAT, TRIM55, MGST1, FAM174A, LSS, INTS13, ATP6V0B, IGF2, DPP7, DDOST, MVD, RANBP3, MRPL27, SDHB, AP5M1, PDK1, FBXO34, COBLL1, RAB26, ITM2B, MACIR, PHF20, IGFBP2, MESD, TMED5, TRPM7, FZD1, COPG2, PISD, GAS6, EHMT1, ZP3, TAF1A, GDPD5, NRDE2, ARL6IP4, TPM2, TPRG1L, ATP6V0A1, MCTP1, HSPA4L, PRKAR1B, MDH1, GJA1, YWHAG, LAMTOR5, FSCN1, FABP7, TSPAN3, KRT24, TAX1BP3, TSPAN13, MITD1, KPNA3, SNW1, IRF8, EP300, HSP90AA1, DAG1, CLBA1, MYCL, GPC1, RAE1, FAT1, NOP58, BNC2, SORBS2, ITSN1, CYP17A1, CCDC186, R3HDM1, GCC2, CISD2, CEP131, PLCL2, BTBD3, STMP1, POP4, NAP1L1, MAFB, TSHZ3, CUX1, PGP, MSMO1, KIF2A, MFGE8, SLC35A1, USP6NL, IER3IP1, STAT3, DHCR24, DOCK9, HPF1, UBE2T, SMAD1, RWDD3, FGFR3, LYSMD2, TMEM184C, PFKL, APEH, CSTB, SMAD5, CFL2, LSM3, GOLM2, UBTF, GAPVD1, SYNC, SAMHD1, GOLGB1, PRXL2A, EIF4G3, SGPL1, STMN1, ARG2, CYB5R1, HSD17B1, NDUFA13, TRERF1, VMP1, EIF4G2, PPP4R2, ADH4, WT1, SNX5, GEMIN2, CACYBP, NDUFA10, PTPRK, PHLPP1, BICD2, NAGA, CDC23, EMC7, CDON, FOXN2, SNRNP25, CSRNP1, TGFBI, CDC20, PDIA3, PPL, TLN1, RAB21, VMA12, ETFDH, CCNL2, TMEM43, CDK19, NFKBIB, TRRAP, C11orf87, NCAM2, ACAT2, CTBP2, BCAP31, MYEF2, NECAP1, SEH1L, SRPRA, SUCO, TMTC3, NEO1, SSR3, DDX24, MRPL41, MRPS25, LMAN1L, DYNC1LI1, LEPROTL1, KCNK5, CCDC12, PDIA6, SDCBP, TRABD2B, SRSF11, SUCLG2, CLPTM1L, ZNF292, SLC18B1, NANOS1, SOD3, SLC39A10, PDZD11, COXFA4, BZW1, CAST, DUSP10, LRPPRC, POLR2H, TADA2A, ADNP, PTRH2, PPT1, ABLIM1, TFAM, PARK7, KHDRBS1, PARP1, TWF1, BCL9L, SKIC8, UHRF2, CHST6, CKAP4, SINHCAF, WFS1, SMYD1, COPE, ARPC5, DGKQ, MARK1, APOBEC2, JMJD8, DDHD1, CAMLG, VGLL4, ISCU, TMED3, ZNF644, DYNLT1, CDH4, ANKRD17, PPP2R2D, CSPG5, GTF2H5, PHF5A, VPS16, GLDN, CRTAP, MEAF6, TMCO1, RASL11B, PLOD1, SPATS2L, LMBRD2, FEM1B, RALGPS2, RBBP5, SERPINF1, TUBB6, NADK, GNA11, SH3BGRL3, CYP11A1, SRP72, ZEB1, GLRX2, SYAP1, ERRFI1, CYP51A1, TTC3, FASN, TRIM24, UPF3B, PLPPR1, RRS1, VAMP7, SNRPE, AFDN, THSD7A, AXIN2, NDUFA9, ISLR2, BTG1, LANCL1, TVP23B, CCNB1, PGRMC1, MTFR2, ATP5MC3, COX6C, RABL6, CHGA, FOXG1, CDC50A, RPF1, MOV10, TPR, ANXA2, APLP2, MRPL35, NELFCD, ARHGEF12, CABP1, ST6GAL1, AP1M1, TERF2, DMRT1, KBTBD4, INHBB, TMLHE, BCL2L10, ACOX1, TNIP1, PTPN14, STOML1, G6PC3, TXNDC5, ZC3HAV1, ADRM1, POLR2I, ST3GAL3, NSDHL, C1QTNF4, APOO, PCNP, ATP2B1, RBX1, SLC1A6, OARD1, PAPOLB, NET1, SNX3, SUPT4H1, CCDC170, GLMP, RPS6KA1, CLVS2, DDX20, UBN2, ATP6V0E1, EPHA3, MAGT1, PAK1, GSDME, PRP4K, MAT2B, LCLAT1, GAS7, CLTA, NPC2, GSTA2, SEC62, DDX5, BAP1, SKP2, ASH2L, WDR48, WLS, DCTN6, COX7A2L, PXMP4, HIC2, PPID, CCND2, PPIB, CTSO, MAP2K4, TMEM35B, HSPA9, LPCAT3, FSHR, TFDP2, PPP1CB, THUMPD3, CCT2, CAPRIN1, USP7, CDCA4, PUS10, LAPTM4A, ECHS1, SQLE, MGAT3, WASHC2C, NFYC, TSG101, IGFBP7, KRR1, EIF5, PAXBP1, RBM33, CD164, DMD, PIGY, SNU13, LAMP2, COX17, DKK3, LRRN4, CCT6A, ACTR10, FAM3C, NCK1, MMAB, RRP1B, DYNLL2, HSBP1, NAA20, RNPC3, BCHE, PDCD11, ARIH2, ALDH1A2, KIF21A, CBR4, AMD1, MCFD2, NTHL1, SDC4, PSMD1, MSH6, CD2AP, SCD5, TMEM50A, NCALD, BRPF3, DAP, NAXE, VEGFD, XPO7, HSD3B1, RAB18, PSMA5, MGME1, RAB12, RMND5A, AGO1, TSPAN6, SCAP, APC, TXNDC17, ACADS, LAMA1, RAB7A, SUGT1, CLN8, RAD23B, HDGFL3, TGS1, EXOC4, FARP2, ABHD6, SLC16A9, GNB5, ERLIN2, RAB11B, AUTS2, DDX1, ANKRD13A, ANKRD11, AKR1B1, PTPN11, PPP4R4, CPZ, CFAP20, ABHD14B, MAP1LC3C, GULP1, EMC8, TMOD3, IFITM10, ATOX1, PARD3B, CTNNBL1, DAB2, USP25, JAGN1, ANK3, DYNC1H1, MT-CYB, ATP6AP2, FASTKD4, ID3, ZNF410, SDF2L1, SNX17, CLSTN1, SARAF, MIF, STRA6, METTL5, MAN2B2, HHIPL2, TGFBR3, CENPX, GALNT11, NEMF, MPDZ, RPL7L1, L3HYPDH, PGK2, FKBP14, TFPI2, IGFBP5, WNT16, RNF20, MAP1A, DCP2, LBH, ARHGAP8, NHERF1, NIP7, CMKLR2, GRP, LAMA5, TIA1, NUP50, TNFAIP1, CNIH4, GORASP2, KCTD1, DYNLT3, PEPD, RAN, UBLCP1, ZNF608, SRPRB, GATD3, PPIP5K2, TPD52, MT-ATP6, MT-CO3, NDUFV1, ASAH1, ITPK1, NCOR2, MFAP1, NDNF, IFT20, CSNK1E, ATP1A1, HSF2, CHCHD4, FGFR1, FDPS, SRD5A3, SLC25A5, BTF3, TJP2, CXXC5, HAPLN1, DMAC2L, FKBP4, PSMA2, CHCHD10, NBL1, RAB23, WBP1, GXYLT2, PSMD12, EBNA1BP2, THAP5, RBBP4, MARK3, ABCE1, TIMMDC1, BUD31, FOXP2, TRANK1, SOX11, PRDX1, CRACD, KANK1, ARHGAP12, EFNB2, MLEC, EIF3A, TLCD1, SCOC

Column: 41536_2022_237_MOESM11_ESM.xlsx-Sertoli_cells-gene
Caption: For scRNAseq analysis, we performed enzymatic dissociation of 9**4**  Supplementary data 4
Genes (323): DMAC2L, LAMA1, BARX2, ALDOB, PEBP1, RPL22, PGRMC1, SCAMP5, LDHB, GJB1, AMH, ASCC1, RPL12, MRPL9, PPIB, USP43, ELP6, CYCS, RPL37A, DUSP19, TMEM254, RPL36, RPL3, NDUFA12, RPS14, EIF3H, RPL37, HSDL2, FRMD3, RPL17, PAK1, MGST3, DAD1, RPS27, ST6GAL1, UBB, GNG4, SVOPL, RAB5C, HSD3B1, SALL1, AGPAT4, RPL13, UBA52, UQCRFS1, SAP18, RPL23A, MGAT4A, CADM1, FAM174A, ATP5F1C, RPS8, TBCA, ALDH1A1, RERG, MAP1A, SOX9, CCDC170, KIF21A, GAPDH, AMD1, MRPS6, MYCL, RPS10, ZNF706, RPS6, BTBD3, CD24, VOPP1, SCOC, HADHA, RPL7, PIGK, ARF1, GCNT2, EEF1A1, RPL9, SNU13, KCNK5, MSMO1, H3-5, CLTA, RPL26L1, AGXT2, RPL21, RPL31, GM2A, RPLP0, DYNLRB1, FDFT1, TSPAN13, CXXC5, MARCKSL1, PAIP1, LRRC73, DHCR24, KRT24, RPL24, DKC1, RAB30, BCAS1, AIF1L, SERPINI1, CLDN1, RPS13, MFGE8, ARHGAP8, QPRT, COMT, UQCR10, CDH4, RPS17, G6PC3, TUBB6, DMRT1, RPL35A, LMO7, EMC7, EEF1B2, RPL15, NME2, RPL10A, GPX3, ISYNA1, CSRP2, RPS19, STMP1, DSP, TAX1BP3, RPL39L, RPS11, RPL35, RPS28, MAP3K21, SNRPE, GPX4, RRAS, MT3, CKB, ATP5ME, FERMT1, RPL8, TJP2, RPS24, TXN, SCARB2, ATP5F1B, MGST1, MED22, MCAM, RPS20, GNA12, RPS3A, CUX2, ENO1, RPS6KA6, CBR4, BCKDHB, LYPLAL1, BTG1, RPS16, ZNF593, PYM1, PPIA, HNRNPA1, DDTL, RPS29, SLC18B1, PRLR, SCRN1, NANOS1, FOXN2, IDNK, LURAP1L, GRIA2, PGD, PITRM1, GSTA2, FUNDC1, NR5A2, RPL11, DNAJC15, TOX3, GAS2, RACK1, EEF2, HOXA9, CYP11A1, DYNLT1, RPL29, ABHD14B, TPD52, CCNB1, EIF3M, PKLR, CACNG3, RPS23, PLBD1, SNX22, PRDX6, HSPE1, ATP5F1D, SCEL, C11orf52, NASP, ENPP6, MDH1, PGK2, STMN1, ZC3HAV1, RPL4, RPLP2, GCAT, CAPN6, NR5A1, ERH, RPL14, SF3A2, NPM3, PTPN2, CCT8, ANGPTL1, SPARC, NSA2, TRIM35, SCD5, INHA, ATP5MC1, BLOC1S6, REEP5, GCDH, COX4I1, PLAC8, RPS2, NDRG3, RPS26, SLBP, MT4, RPS21, TUBA1B, ALDOC, RAB7A, ARG2, MED17, NDUFB5, CA9, IL1RAPL2, FILIP1, MTFR2, DBI, GSTM3, ENTPD1, SH3GL3, CETN3, INHBB, RPL19, DCP2, NPTN, RPL27, SRP72, POLR2E, RPL5, SINHCAF, FNTA, RPL32, WNT6, ATP5MC3, ANO1, CTH, RPL23, RPL7A, RPL22L1, SMIM3, HINT2, RPLP1, RPS3, ALDH4A1, C1QBP, SSR1, AKR1B1, UBE2B, RPL34, LGALS8, HSPD1, PDGFA, VTN, RPL36AL, MOV10, BASP1, PAWR, MAP1LC3C, ACAT2, RPS27A, EIF4B, SET, RPS7, C17orf75, EZR, SFRP5, RPL6, ECHS1, RPS15, PRDX1, COL9A2, CST3, RPL18A, CLDN3, EEF1D, FKBP4, PIGF, RPL30, ITGA6, ARL6IP5, H2AZ1, NPM1, AP1S3, CFC1, RPS12, TPM2, RPL27A, EPCAM, SORL1, NAXD
